Paper: PMC7291675
Source: Rummagene, which extracts columns of genes from supplementary tables. Genes are given as human symbols even where the study used another organism, and not in the table's order.

Column: ol-20-01-0215.nxml--Unnamed_0
Genes (7): ABCA8, EFEMP1, PRICKLE1, SLIT2, SPON1, SVEP1, THBS4
